Paper: PMC4289115 (part 15 of 16)
Source: Rummagene, which extracts columns of genes from supplementary tables. Genes are given as human symbols even where the study used another organism, and not in the table's order.

Column: NIHMS636733-supplement-1.xlsx-Supplementary_Table_7-Unnamed_815
Caption: We searched publically available databases, published reports, and our unpublished sequencing data (**Supplementary Table 1**)
Genes (8): MLANA NOLC1 PDAP1 RNF141 SLC38A5 SPRR2G THOP1 TIMM22

Column: NIHMS636733-supplement-1.xlsx-Supplementary_Table_7-Unnamed_816
Caption: We searched publically available databases, published reports, and our unpublished sequencing data (**Supplementary Table 1**)
Genes (8): MLLT10 NONO PDCD10 RNF4 SLC39A10 SPTAN1 TIMM10 TIMM23

Column: NIHMS636733-supplement-1.xlsx-Supplementary_Table_7-Unnamed_817
Caption: We searched publically available databases, published reports, and our unpublished sequencing data (**Supplementary Table 1**)
Genes (8): MLN NOP14 PDCD2 RNF7 SLC39A14 SRA1 TIMM50 TIMM8B

Column: NIHMS636733-supplement-1.xlsx-Supplementary_Table_7-Unnamed_818
Caption: We searched publically available databases, published reports, and our unpublished sequencing data (**Supplementary Table 1**)
Genes (8): MMP20 NOP16 PDCD4 RNFT1 SLC39A3 SREBF2 TIMP2 TIRAP

Column: NIHMS636733-supplement-1.xlsx-Supplementary_Table_7-Unnamed_819
Caption: We searched publically available databases, published reports, and our unpublished sequencing data (**Supplementary Table 1**)
Genes (8): MMS19 NOP2 PDCD6 RNPS1 SLC39A4 SRSF4 TJP2 TLE4

Column: NIHMS636733-supplement-1.xlsx-Supplementary_Table_7-Unnamed_820
Caption: We searched publically available databases, published reports, and our unpublished sequencing data (**Supplementary Table 1**)
Genes (8): MNAT1 NOP56 PDCD6IP RPL10 SLC40A1 SSBP3 TM2D1 TM7SF3

Column: NIHMS636733-supplement-1.xlsx-Supplementary_Table_7-Unnamed_821
Caption: We searched publically available databases, published reports, and our unpublished sequencing data (**Supplementary Table 1**)
Genes (8): ITPRID2 MOB1A NOS2 PDGFC RPL13 SLC43A3 TM7SF3 TMED4

Column: NIHMS636733-supplement-1.xlsx-Supplementary_Table_7-Unnamed_822
Caption: We searched publically available databases, published reports, and our unpublished sequencing data (**Supplementary Table 1**)
Genes (8): MPHOSPH10 NPAS1 PDHA1 RPL13A SLC5A6 SSNA1 TMED3 TMEM109

Column: NIHMS636733-supplement-1.xlsx-Supplementary_Table_7-Unnamed_823
Caption: We searched publically available databases, published reports, and our unpublished sequencing data (**Supplementary Table 1**)
Genes (8): MPHOSPH6 NPAT PDHB RPL15 SLC7A6 SSU72 TMEM116 TMEM135

Column: NIHMS636733-supplement-1.xlsx-Supplementary_Table_7-Unnamed_824
Caption: We searched publically available databases, published reports, and our unpublished sequencing data (**Supplementary Table 1**)
Genes (8): MPHOSPH9 NPHP1 PDHX RPL18 SLFNL1 ST13 TMEM120B TMEM143

Column: NIHMS636733-supplement-1.xlsx-Supplementary_Table_7-Unnamed_825
Caption: We searched publically available databases, published reports, and our unpublished sequencing data (**Supplementary Table 1**)
Genes (8): MR1 NPHP4 PDLIM5 RPL19 SLIRP ST6GALNAC5 TMEM147 TMEM154

Column: NIHMS636733-supplement-1.xlsx-Supplementary_Table_7-Unnamed_826
Caption: We searched publically available databases, published reports, and our unpublished sequencing data (**Supplementary Table 1**)
Genes (8): MRE11 NPIPB15 PEBP1 RPL22 SMARCD1 STAP2 TMEM150C TMEM170B

Column: NIHMS636733-supplement-1.xlsx-Supplementary_Table_7-Unnamed_827
Caption: We searched publically available databases, published reports, and our unpublished sequencing data (**Supplementary Table 1**)
Genes (8): MRPL12 NPM1 PEF1 RPL26 SMC4 STAR STING1 TMEM65

Column: NIHMS636733-supplement-1.xlsx-Supplementary_Table_7-Unnamed_828
Caption: We searched publically available databases, published reports, and our unpublished sequencing data (**Supplementary Table 1**)
Genes (8): MRPL19 NPM3 PEX1 PPP4R3B RPL27 STARD4 TMEM177 TMEM80

Column: NIHMS636733-supplement-1.xlsx-Supplementary_Table_7-Unnamed_829
Caption: We searched publically available databases, published reports, and our unpublished sequencing data (**Supplementary Table 1**)
Genes (8): MRPL23 NPRL2 PEX2 RPL27A SMURF1 STAT5A TMEM201 TMEM87B

Column: NIHMS636733-supplement-1.xlsx-Supplementary_Table_7-Unnamed_830
Caption: We searched publically available databases, published reports, and our unpublished sequencing data (**Supplementary Table 1**)
Genes (7): MRPL3 NR2C1 PEX6 RPL3 STIP1 TMEM50B TNFRSF10B

Column: NIHMS636733-supplement-1.xlsx-Supplementary_Table_7-Unnamed_831
Caption: We searched publically available databases, published reports, and our unpublished sequencing data (**Supplementary Table 1**)
Genes (7): MRPL33 NR2C2 PFDN4 RPL31 STK4 TMEM64 TNFRSF10D

Column: NIHMS636733-supplement-1.xlsx-Supplementary_Table_7-Unnamed_832
Caption: We searched publically available databases, published reports, and our unpublished sequencing data (**Supplementary Table 1**)
Genes (7): MRPS18B NR3C1 PFKM RPL32 STK40 TMEM68 TNRC6B

Column: NIHMS636733-supplement-1.xlsx-Supplementary_Table_7-Unnamed_833
Caption: We searched publically available databases, published reports, and our unpublished sequencing data (**Supplementary Table 1**)
Genes (8): MRPS27 NRAS PFKP RPL37 SNRNP25 STMN1 TMEM70 TOMM40

Column: NIHMS636733-supplement-1.xlsx-Supplementary_Table_7-Unnamed_834
Caption: We searched publically available databases, published reports, and our unpublished sequencing data (**Supplementary Table 1**)
Genes (8): MRPS31 NRG2 PFN1 RPL4 SNRNP70 SUB1 TMEM97 TPK1

Column: NIHMS636733-supplement-1.xlsx-Supplementary_Table_7-Unnamed_835
Caption: We searched publically available databases, published reports, and our unpublished sequencing data (**Supplementary Table 1**)
Genes (8): MS4A1 NRP2 PGD RPL5 SNRPA1 SUPT5H TMF1 TPM4

Column: NIHMS636733-supplement-1.xlsx-Supplementary_Table_7-Unnamed_836
Caption: We searched publically available databases, published reports, and our unpublished sequencing data (**Supplementary Table 1**)
Genes (8): MS4A2 NSA2 PGK1 RPL8 SNRPE SUPT6H TNFAIP2 TPR

Column: NIHMS636733-supplement-1.xlsx-Supplementary_Table_7-Unnamed_837
Caption: We searched publically available databases, published reports, and our unpublished sequencing data (**Supplementary Table 1**)
Genes (8): MSH2 NSL1 PGRMC1 RPL9 SNRPF SVEP1 TIPE2 TRA2A

Column: NIHMS636733-supplement-1.xlsx-Supplementary_Table_7-Unnamed_838
Caption: We searched publically available databases, published reports, and our unpublished sequencing data (**Supplementary Table 1**)
Genes (7): MSH6 NSMAF PGRMC2 RPP30 SNRPN SYT12 TNFRSF1B

Column: NIHMS636733-supplement-1.xlsx-Supplementary_Table_7-Unnamed_839
Caption: We searched publically available databases, published reports, and our unpublished sequencing data (**Supplementary Table 1**)
Genes (8): MSL3 NT5C2 PHB2 RPS13 SOD2 TARBP1 TNFSF13B TRAF3IP3

Column: NIHMS636733-supplement-1.xlsx-Supplementary_Table_7-Unnamed_840
Caption: We searched publically available databases, published reports, and our unpublished sequencing data (**Supplementary Table 1**)
Genes (8): MTA1 NUDT1 PHC1 RPS15 SORD TBC1D25 TNPO2 TRAFD1

Column: NIHMS636733-supplement-1.xlsx-Supplementary_Table_7-Unnamed_841
Caption: We searched publically available databases, published reports, and our unpublished sequencing data (**Supplementary Table 1**)
Genes (8): MTAP NUFIP1 PHF20 RPS16 SORL1 TBCA TOMM22 TRAP1

Column: NIHMS636733-supplement-1.xlsx-Supplementary_Table_7-Unnamed_842
Caption: We searched publically available databases, published reports, and our unpublished sequencing data (**Supplementary Table 1**)
Genes (8): MTDH NUP153 PHKB RPS17 SOX4 TBCD TOMM5 TRAPPC6A

Column: NIHMS636733-supplement-1.xlsx-Supplementary_Table_7-Unnamed_843
Caption: We searched publically available databases, published reports, and our unpublished sequencing data (**Supplementary Table 1**)
Genes (8): MTERF1 NUP210 PHYH RPS19 SPART TCEA1 TOP1MT TRAPPC6B

Column: NIHMS636733-supplement-1.xlsx-Supplementary_Table_7-Unnamed_844
Caption: We searched publically available databases, published reports, and our unpublished sequencing data (**Supplementary Table 1**)
Genes (8): MTF2 NUP214 PICALM RPS20 SPR TCIRG1 TP53I13 TRIB1

Column: NIHMS636733-supplement-1.xlsx-Supplementary_Table_7-Unnamed_845
Caption: We searched publically available databases, published reports, and our unpublished sequencing data (**Supplementary Table 1**)
Genes (8): MTG1 NUP50 PIGC RPS21 SPRY1 TCOF1 TPM3 TRIB2

Column: NIHMS636733-supplement-1.xlsx-Supplementary_Table_7-Unnamed_846
Caption: We searched publically available databases, published reports, and our unpublished sequencing data (**Supplementary Table 1**)
Genes (8): MTHFD2 NUP62 PIGN RPS25 SPRYD4 TERT TPP2 TRIB3

Column: NIHMS636733-supplement-1.xlsx-Supplementary_Table_7-Unnamed_847
Caption: We searched publically available databases, published reports, and our unpublished sequencing data (**Supplementary Table 1**)
Genes (8): MTIF2 NUTF2 PIK3C3 RPS26 SPTLC2 TFAM TRAF3IP3 TRIM38

Column: NIHMS636733-supplement-1.xlsx-Supplementary_Table_7-Unnamed_848
Caption: We searched publically available databases, published reports, and our unpublished sequencing data (**Supplementary Table 1**)
Genes (8): MTNR1B NXPH2 PIK3CB RPS27A SQLE TFDP1 TRAPPC2L TRIM39

Column: NIHMS636733-supplement-1.xlsx-Supplementary_Table_7-Unnamed_849
Caption: We searched publically available databases, published reports, and our unpublished sequencing data (**Supplementary Table 1**)
Genes (8): MTOR OAS1 PILRB RPS27L SRFBP1 TFG TRIAP1 TRIM4

Column: NIHMS636733-supplement-1.xlsx-Supplementary_Table_7-Unnamed_850
Caption: We searched publically available databases, published reports, and our unpublished sequencing data (**Supplementary Table 1**)
Genes (8): MTR OAS2 PIM1 RPS29 SRGN TG TRIM14 TRIM8

Column: NIHMS636733-supplement-1.xlsx-Supplementary_Table_7-Unnamed_851
Caption: We searched publically available databases, published reports, and our unpublished sequencing data (**Supplementary Table 1**)
Genes (8): MTX2 ODC1 PIP5K1B RPS5 SRM TGFB1I1 TRIOBP TRIP13

Column: NIHMS636733-supplement-1.xlsx-Supplementary_Table_7-Unnamed_852
Caption: We searched publically available databases, published reports, and our unpublished sequencing data (**Supplementary Table 1**)
Genes (8): MVK OFD1 PISD RPS6 SRRT TGFB2 TRMT5 TRMU

Column: NIHMS636733-supplement-1.xlsx-Supplementary_Table_7-Unnamed_853
Caption: We searched publically available databases, published reports, and our unpublished sequencing data (**Supplementary Table 1**)
Genes (8): MXRA7 OGG1 PITPNA RPS6KA2 SRSF11 TGIF1 TRNP1 TSC22D3

Column: NIHMS636733-supplement-1.xlsx-Supplementary_Table_7-Unnamed_854
Caption: We searched publically available databases, published reports, and our unpublished sequencing data (**Supplementary Table 1**)
Genes (8): MYB OGT PITPNB RPS6KA5 SSB TGS1 TSPAN31 TSR1

Column: NIHMS636733-supplement-1.xlsx-Supplementary_Table_7-Unnamed_855
Caption: We searched publically available databases, published reports, and our unpublished sequencing data (**Supplementary Table 1**)
Genes (8): IFT56 MYBL2 OIP5 PKIG RPS6KB1 SSBP3 TH TSR1

Column: NIHMS636733-supplement-1.xlsx-Supplementary_Table_7-Unnamed_856
Caption: We searched publically available databases, published reports, and our unpublished sequencing data (**Supplementary Table 1**)
Genes (8): CNOT9 MYC OLFML2B PKP4 SSBP4 THAP8 TTBK2 TTC5

Column: NIHMS636733-supplement-1.xlsx-Supplementary_Table_7-Unnamed_857
Caption: We searched publically available databases, published reports, and our unpublished sequencing data (**Supplementary Table 1**)
Genes (8): MYCBP ONECUT1 PLA2G12A RRAGA THBD TTC7B TTLL12 ZNRD2

Column: NIHMS636733-supplement-1.xlsx-Supplementary_Table_7-Unnamed_858
Caption: We searched publically available databases, published reports, and our unpublished sequencing data (**Supplementary Table 1**)
Genes (8): MYCL OPCML PLAA RRAS STIP1 THOC2 TTYH3 TUBB3

Column: NIHMS636733-supplement-1.xlsx-Supplementary_Table_7-Unnamed_859
Caption: We searched publically available databases, published reports, and our unpublished sequencing data (**Supplementary Table 1**)
Genes (8): MYL1 OPRL1 PLIN2 RSL24D1 STK11 THRA TUBA1A TWIST1

Column: NIHMS636733-supplement-1.xlsx-Supplementary_Table_7-Unnamed_860
Caption: We searched publically available databases, published reports, and our unpublished sequencing data (**Supplementary Table 1**)
Genes (8): MYO1A OR2F1 PLOD2 RXRB STK33 TLE6 TUBA3D TXLNG

Column: NIHMS636733-supplement-1.xlsx-Supplementary_Table_7-Unnamed_861
Caption: We searched publically available databases, published reports, and our unpublished sequencing data (**Supplementary Table 1**)
Genes (8): MYOD1 OR2H1 PLP2 SAE1 STOM TM7SF2 TUBE1 TXNDC17

Column: NIHMS636733-supplement-1.xlsx-Supplementary_Table_7-Unnamed_862
Caption: We searched publically available databases, published reports, and our unpublished sequencing data (**Supplementary Table 1**)
Genes (7): NAA10 ORC5 PLSCR1 SAP18 TMEM234 TUG1 UAP1

Column: NIHMS636733-supplement-1.xlsx-Supplementary_Table_7-Unnamed_863
Caption: We searched publically available databases, published reports, and our unpublished sequencing data (**Supplementary Table 1**)
Genes (8): NACA OSBPL3 PLTP POLR1F SAP30 STRBP TMEM50A UBA2

Column: NIHMS636733-supplement-1.xlsx-Supplementary_Table_7-Unnamed_864
Caption: We searched publically available databases, published reports, and our unpublished sequencing data (**Supplementary Table 1**)
Genes (7): NAE1 OSTF1 PLXNC1 SUMO1 TMEM53 TXNIP UBAP2L

Column: NIHMS636733-supplement-1.xlsx-Supplementary_Table_7-Unnamed_865
Caption: We searched publically available databases, published reports, and our unpublished sequencing data (**Supplementary Table 1**)
Genes (8): NAP1L1 OXA1L PMP22 SCAMP3 SUPV3L1 TNC TXNL4A UBASH3B

Column: NIHMS636733-supplement-1.xlsx-Supplementary_Table_7-Unnamed_866
Caption: We searched publically available databases, published reports, and our unpublished sequencing data (**Supplementary Table 1**)
Genes (8): NAP1L4 OXSR1 PMPCB SCAND1 SYNCRIP TNFSF11 TYROBP UBE2NL

Column: NIHMS636733-supplement-1.xlsx-Supplementary_Table_7-Unnamed_867
Caption: We searched publically available databases, published reports, and our unpublished sequencing data (**Supplementary Table 1**)
Genes (8): NASP P2RX7 PMS1 SCD SYNGR1 TOMM40 UBE2E2 UBIAD1

Column: NIHMS636733-supplement-1.xlsx-Supplementary_Table_7-Unnamed_868
Caption: We searched publically available databases, published reports, and our unpublished sequencing data (**Supplementary Table 1**)
Genes (7): NAT1 P2RY10 SCLY SYNGR2 TOMM7 UBE2H UBL5

Column: NIHMS636733-supplement-1.xlsx-Supplementary_Table_7-Unnamed_869
Caption: We searched publically available databases, published reports, and our unpublished sequencing data (**Supplementary Table 1**)
Genes (8): NBN PABPC1 PNMA1 SCML2 TAF4B TOP2A UBE2L6 UCK2

Column: NIHMS636733-supplement-1.xlsx-Supplementary_Table_7-Unnamed_870
Caption: We searched publically available databases, published reports, and our unpublished sequencing data (**Supplementary Table 1**)
Genes (7): PABPN1 PNN SCO1 TAF5L TOP2B UGGT1 UMPS

Column: NIHMS636733-supplement-1.xlsx-Supplementary_Table_7-Unnamed_871
Caption: We searched publically available databases, published reports, and our unpublished sequencing data (**Supplementary Table 1**)
Genes (8): NCAPD2 PAFAH1B3 PNO1 SCOC TAF9 TP53BP2 UGGT2 UNC13B

Column: NIHMS636733-supplement-1.xlsx-Supplementary_Table_7-Unnamed_872
Caption: We searched publically available databases, published reports, and our unpublished sequencing data (**Supplementary Table 1**)
Genes (8): BLTP3B NCAPH PAICS PNP SDF2 TARDBP TP53I3 UNC93B1

Column: NIHMS636733-supplement-1.xlsx-Supplementary_Table_7-Unnamed_873
Caption: We searched publically available databases, published reports, and our unpublished sequencing data (**Supplementary Table 1**)
Genes (8): NCBP1 PAK2 POGLUT1 SDF2L1 TASP1 TPD52L2 UMPS UPK3A

Column: NIHMS636733-supplement-1.xlsx-Supplementary_Table_7-Unnamed_874
Caption: We searched publically available databases, published reports, and our unpublished sequencing data (**Supplementary Table 1**)
Genes (8): NCBP2 PAPOLA POLD2 SEC23B TBC1D1 TPM3 URB1 USP7

Column: NIHMS636733-supplement-1.xlsx-Supplementary_Table_7-Unnamed_875
Caption: We searched publically available databases, published reports, and our unpublished sequencing data (**Supplementary Table 1**)
Genes (8): NCK1 PARN POLE2 SEC61B TBC1D4 TPRG1L USO1 UTP23

Column: NIHMS636733-supplement-1.xlsx-Supplementary_Table_7-Unnamed_876
Caption: We searched publically available databases, published reports, and our unpublished sequencing data (**Supplementary Table 1**)
Genes (8): NCKAP1L PARP1 POLE3 SEC62 TBL3 TPT1 USP19 VAMP8

Column: NIHMS636733-supplement-1.xlsx-Supplementary_Table_7-Unnamed_877
Caption: We searched publically available databases, published reports, and our unpublished sequencing data (**Supplementary Table 1**)
Genes (8): NUCLEOLIN PARP2 POLR1C SERF1B TCF3 TRAF5 USP27X VARS1

Column: NIHMS636733-supplement-1.xlsx-Supplementary_Table_7-Unnamed_878
Caption: We searched publically available databases, published reports, and our unpublished sequencing data (**Supplementary Table 1**)
Genes (8): NDC80 PARP3 POLR1D SERP1 TCF4 TRAP1 USP3 VDAC1

Column: NIHMS636733-supplement-1.xlsx-Supplementary_Table_7-Unnamed_879
Caption: We searched publically available databases, published reports, and our unpublished sequencing data (**Supplementary Table 1**)
Genes (7): NDUFB3 POLR2B SERPINB8 TCOF1 TRAPPC9 USP34 VKORC1

Column: NIHMS636733-supplement-1.xlsx-Supplementary_Table_7-Unnamed_880
Caption: We searched publically available databases, published reports, and our unpublished sequencing data (**Supplementary Table 1**)
Genes (8): NDUFS1 PAX2 POLR2C SERPINE1 TELO2 TRRAP USP37 VKORC1L1

Column: NIHMS636733-supplement-1.xlsx-Supplementary_Table_7-Unnamed_881
Caption: We searched publically available databases, published reports, and our unpublished sequencing data (**Supplementary Table 1**)
Genes (8): NDUFS6 PAX3 POLR2E SERPINE2 TET1 TSC22D1 USP7 WDR3

Column: NIHMS636733-supplement-1.xlsx-Supplementary_Table_7-Unnamed_882
Caption: We searched publically available databases, published reports, and our unpublished sequencing data (**Supplementary Table 1**)
Genes (8): NDUFV2 PAX4 POLR2K SERTAD1 TEX261 TSPAN3 USP9X WDR35

Column: NIHMS636733-supplement-1.xlsx-Supplementary_Table_7-Unnamed_883
Caption: We searched publically available databases, published reports, and our unpublished sequencing data (**Supplementary Table 1**)
Genes (8): NEK2 PAXIP1 POLRMT SFMBT1 TFAM TSPAN32 UTP15 WDR36

Column: NIHMS636733-supplement-1.xlsx-Supplementary_Table_7-Unnamed_884
Caption: We searched publically available databases, published reports, and our unpublished sequencing data (**Supplementary Table 1**)
Genes (8): NFATC2IP PCBP1 PPA2 SFXN3 TFB2M TSSC4 UTP18 WDR4

Column: NIHMS636733-supplement-1.xlsx-Supplementary_Table_7-Unnamed_885
Caption: We searched publically available databases, published reports, and our unpublished sequencing data (**Supplementary Table 1**)
Genes (8): NFATC3 PCBP4 PPAT SGPL1 TFDP1 TUBA1A UTP20 WDR45

Column: NIHMS636733-supplement-1.xlsx-Supplementary_Table_7-Unnamed_886
Caption: We searched publically available databases, published reports, and our unpublished sequencing data (**Supplementary Table 1**)
Genes (8): NFX1 PCDHA12 PPID SH2D3C TFEC TUBA3C UTRN WDR46

Column: NIHMS636733-supplement-1.xlsx-Supplementary_Table_7-Unnamed_887
Caption: We searched publically available databases, published reports, and our unpublished sequencing data (**Supplementary Table 1**)
Genes (7): NFYB PPIE SHMT1 TFRC TUBA3D VAMP4 WDR74

Column: NIHMS636733-supplement-1.xlsx-Supplementary_Table_7-Unnamed_888
Caption: We searched publically available databases, published reports, and our unpublished sequencing data (**Supplementary Table 1**)
Genes (8): NGDN PCF11 PPIH SHPK TGFBRAP1 TUBA4A VARS1 WDR77

Column: NIHMS636733-supplement-1.xlsx-Supplementary_Table_7-Unnamed_889
Caption: We searched publically available databases, published reports, and our unpublished sequencing data (**Supplementary Table 1**)
Genes (8): NHP2 PCGF1 PPM1A SIGMAR1 TGIF2 TUBB2B VEGFA WDR90

Column: NIHMS636733-supplement-1.xlsx-Supplementary_Table_7-Unnamed_890
Caption: We searched publically available databases, published reports, and our unpublished sequencing data (**Supplementary Table 1**)
Genes (8): NKRF PCNA PPM1B SIM2 TGS1 TUBB3 VLDLR WT1

Column: NIHMS636733-supplement-1.xlsx-Supplementary_Table_7-Unnamed_891
Caption: We searched publically available databases, published reports, and our unpublished sequencing data (**Supplementary Table 1**)
Genes (7): NELFCD NME1 PCYT1A PPM1D SIRT1 VPS39 XPO5

Column: NIHMS636733-supplement-1.xlsx-Supplementary_Table_7-Unnamed_892
Caption: We searched publically available databases, published reports, and our unpublished sequencing data (**Supplementary Table 1**)
Genes (8): ATP23 NME2 PDAP1 PPOX SLA THADA TUBG1 VPS45

Column: NIHMS636733-supplement-1.xlsx-Supplementary_Table_7-Unnamed_893
Caption: We searched publically available databases, published reports, and our unpublished sequencing data (**Supplementary Table 1**)
Genes (8): NMT1 PDCD10 PPP1CC SLBP THAP4 TUSC3 VPS8 YY1

Column: NIHMS636733-supplement-1.xlsx-Supplementary_Table_7-Unnamed_894
Caption: We searched publically available databases, published reports, and our unpublished sequencing data (**Supplementary Table 1**)
Genes (8): ALYREF NNT PDCD2 PPP1R12A SLC12A2 TXN2 WARS1 ZAR1

Column: NIHMS636733-supplement-1.xlsx-Supplementary_Table_7-Unnamed_895
Caption: We searched publically available databases, published reports, and our unpublished sequencing data (**Supplementary Table 1**)
Genes (8): NOC2L PDE6D PPP1R7 SLC19A1 THOP1 TXNDC17 WDFY1 ZBTB24

Column: NIHMS636733-supplement-1.xlsx-Supplementary_Table_7-Unnamed_896
Caption: We searched publically available databases, published reports, and our unpublished sequencing data (**Supplementary Table 1**)
Genes (8): NOLC1 PDK1 PPP1R8 SLC1A4 TIMM10 TXNRD1 WDFY3 ZDHHC11

Column: NIHMS636733-supplement-1.xlsx-Supplementary_Table_7-Unnamed_897
Caption: We searched publically available databases, published reports, and our unpublished sequencing data (**Supplementary Table 1**)
Genes (8): NONO PDS5A PPP2CA SLC22A3 TIMM13 UBA1 WDR33 ZFP36L2

Column: NIHMS636733-supplement-1.xlsx-Supplementary_Table_7-Unnamed_898
Caption: We searched publically available databases, published reports, and our unpublished sequencing data (**Supplementary Table 1**)
Genes (8): NOP14 PDS5B PPP2CB SLC22A4 TIMM17A UBA52 WDR4 ZMYND19

Column: NIHMS636733-supplement-1.xlsx-Supplementary_Table_7-Unnamed_899
Caption: We searched publically available databases, published reports, and our unpublished sequencing data (**Supplementary Table 1**)
Genes (8): NOP16 PDX1 PPP2R1A SLC25A11 TIMM22 UBAC1 WDR43 ZSCAN31

Column: NIHMS636733-supplement-1.xlsx-Supplementary_Table_7-Unnamed_900
Caption: We searched publically available databases, published reports, and our unpublished sequencing data (**Supplementary Table 1**)
Genes (8): NOP2 PELP1 PPP2R1B SLC25A28 TIMM23 UBE2A WDR45 ZNF486

Column: NIHMS636733-supplement-1.xlsx-Supplementary_Table_7-Unnamed_901
Caption: We searched publically available databases, published reports, and our unpublished sequencing data (**Supplementary Table 1**)
Genes (8): NOP56 PEX13 PPP2R5A SKIC8 SLC25A3 TIMM50 UBE2B ZNF574

Column: NIHMS636733-supplement-1.xlsx-Supplementary_Table_7-Unnamed_902
Caption: We searched publically available databases, published reports, and our unpublished sequencing data (**Supplementary Table 1**)
Genes (8): NOS2 PFAS PPP2R5C SLC25A40 TIMM8B UBE2C WDR74 ZNF593

Column: NIHMS636733-supplement-1.xlsx-Supplementary_Table_7-Unnamed_903
Caption: We searched publically available databases, published reports, and our unpublished sequencing data (**Supplementary Table 1**)
Genes (8): NOX1 PFDN6 PPP2R5E SLC26A4 TJP2 UBE2D2 WDR75 ZNF618

Column: NIHMS636733-supplement-1.xlsx-Supplementary_Table_7-Unnamed_904
Caption: We searched publically available databases, published reports, and our unpublished sequencing data (**Supplementary Table 1**)
Genes (8): NPAS1 PFKFB2 PPP3CA SLC28A2 TLE4 UBE2D3 WNK1 ZNF641

Column: NIHMS636733-supplement-1.xlsx-Supplementary_Table_7-Unnamed_905
Caption: We searched publically available databases, published reports, and our unpublished sequencing data (**Supplementary Table 1**)
Genes (8): NPHP1 PFKFB3 PPP4R1 SLC2A4RG TM7SF3 UBE2I WSB1 ZNF667

Column: NIHMS636733-supplement-1.xlsx-Supplementary_Table_7-Unnamed_906
Caption: We searched publically available databases, published reports, and our unpublished sequencing data (**Supplementary Table 1**)
Genes (8): NPIPB15 PFKFB4 PPP6C SLC31A1 TMED3 UBE2M WSB2 ZNF671

Column: NIHMS636733-supplement-1.xlsx-Supplementary_Table_7-Unnamed_907
Caption: We searched publically available databases, published reports, and our unpublished sequencing data (**Supplementary Table 1**)
Genes (8): NPM1 PGAP2 PPT2 SLC39A6 TMED4 UBE2S XIAP ZNF692

Column: NIHMS636733-supplement-1.xlsx-Supplementary_Table_7-Unnamed_908
Caption: We searched publically available databases, published reports, and our unpublished sequencing data (**Supplementary Table 1**)
Genes (8): NPM3 PGK1 PRDX3 SLC39A7 TMEM109 UBTD2 YIPF4 ZNF74

Column: NIHMS636733-supplement-1.xlsx-Supplementary_Table_7-Unnamed_909
Caption: We searched publically available databases, published reports, and our unpublished sequencing data (**Supplementary Table 1**)
Genes (8): NR1I2 PHACTR1 PRDX4 SLC39A8 TMEM120B UBXN11 YIPF6 ZNF816

Column: NIHMS636733-supplement-1.xlsx-Supplementary_Table_7-Unnamed_910
Caption: We searched publically available databases, published reports, and our unpublished sequencing data (**Supplementary Table 1**)
Genes (8): NR2C1 PHF3 PRDX6 SLC43A1 TMEM147 UCK2 YPEL5 ZNHIT2

Column: NIHMS636733-supplement-1.xlsx-Supplementary_Table_7-Unnamed_911
Caption: We searched publically available databases, published reports, and our unpublished sequencing data (**Supplementary Table 1**)
Genes (8): NRAS PHIP PRKAB1 SLC4A2 TMEM150C UGT3A1 ZBTB41 ZNRF3

Column: NIHMS636733-supplement-1.xlsx-Supplementary_Table_7-Unnamed_912
Caption: We searched publically available databases, published reports, and our unpublished sequencing data (**Supplementary Table 1**)
Genes (8): NRG2 PHOX2B PRKACB SLC5A6 STING1 UIMC1 ZBTB46 ZSCAN5A

Column: NIHMS636733-supplement-1.xlsx-Supplementary_Table_7-Unnamed_913
Caption: We searched publically available databases, published reports, and our unpublished sequencing data (**Supplementary Table 1**)
Genes (7): NRL PHTF2 PRKAG1 SLC7A1 TMEM177 UPF1 ZBTB6

Column: NIHMS636733-supplement-1.xlsx-Supplementary_Table_7-Unnamed_914
Caption: We searched publically available databases, published reports, and our unpublished sequencing data (**Supplementary Table 1**)
Genes (7): NHERF2 NSA2 PIAS2 PRKAR1A TMEM201 UPP1 ZC3H6

Column: NIHMS636733-supplement-1.xlsx-Supplementary_Table_7-Unnamed_915
Caption: We searched publically available databases, published reports, and our unpublished sequencing data (**Supplementary Table 1**)
Genes (7): NSL1 PIBF1 PRKAR2B SLIT1 TMEM50B UQCR11 ZCCHC24

Column: NIHMS636733-supplement-1.xlsx-Supplementary_Table_7-Unnamed_916
Caption: We searched publically available databases, published reports, and our unpublished sequencing data (**Supplementary Table 1**)
Genes (7): NSMAF PIGB PRKCQ SMAD3 TMEM64 TUT7 URM1
